Paper: PMC12008491
Source: Rummagene, which extracts columns of genes from supplementary tables. Genes are given as human symbols even where the study used another organism, and not in the table's order.

Column: bi-15-30593-s001.pdf-1-Group_C
Genes (13): C4A, C6, NUCLEOLIN, C9, C5, TBL1XR1, BBS9, C12orf57, PLAC8, C2, C3, SUPT20H, C7
